Gene lists read by software from the paper's tables and supplementary files (Rummagene). Names were converted to human gene symbols, whatever the organism studied; row order is not kept.

Genes (31): RTL8C, ESR2, FOXO3B, ELF5, OTULINL, TLCD3B, ERRFI1, EGLN3, ERCC5, EOLA2, FOXO6, DENND2C, CMTM8, DOLK, DNAJB4, CPN2, FAP, FAR2, F7, ENPP1, EDAR, FN1, F3, FAT2, CALHM5, CYP2E1, EREG, CYB5D1, DDIT4, COX18, CSTB
Column: 41467_2020_16199_MOESM4_ESM.xlsx-UP-Unnamed_1
Caption: group to identify transcripts differentially expressed between doxorubicin-sensitive and -resistant tumors. We used the 44**1**  Supplementary Data 1

Genes (34): GJB2, CASTOR2, KY, KCNJ13, GRIN3A, KCNAB1, HERC3, ITGA5, KIAA1549L, ITGA10, HMG20B, HPGD, GBX1, HOMEZ, MINAR1, LCP1, HK2, ICA1L, CILK1, GIMAP2, HSH2D, RUBCNL, HGF, GPR143, GALNT3, INSIG1, GGT5, HRC, GMFG, KIF5C, HS3ST1, IGFBP7, GCGR, GYPC
Column: 41467_2020_16199_MOESM4_ESM.xlsx-UP-Unnamed_2
Caption: group to identify transcripts differentially expressed between doxorubicin-sensitive and -resistant tumors. We used the 44**1**  Supplementary Data 1

Genes (26): PRADC1, PRKN, PDE3A, PFKFB3, OPN4, PGK1, OR9Q1, NEK3, PABPC4L, P4HA3, PLEKHB1, NDRG1, MYH4, NUDT18, PEBP1, NOTCH4, MYH13, NR4A2, PPFIBP2, PHEX, PODXL, MUC15, MYH8, MTUS1, PEX11G, PPFIA4
Column: 41467_2020_16199_MOESM4_ESM.xlsx-UP-Unnamed_4
Caption: group to identify transcripts differentially expressed between doxorubicin-sensitive and -resistant tumors. We used the 44**1**  Supplementary Data 1

Genes (33): PRG2, SLC15A5, SLC2A1, SLC2A3, RGS2, PTGS2, SLC38A4, SMPDL3A, RAP1GAP, SLC18A2, SLC20A1, RELL1, SLC4A8, RPE65, RFX8, SLC44A5, RNF180, SCN2A, SLCO1C1, RLBP1, RORB, SPINT1, SNIP1, RAB43, PTTG1IP, SGK2, SLC2A13, SOX12, SERPINB5, SEMA4C, SEPSECS, PTGER4, PSD4
Column: 41467_2020_16199_MOESM4_ESM.xlsx-UP-Unnamed_5
Caption: group to identify transcripts differentially expressed between doxorubicin-sensitive and -resistant tumors. We used the 44**1**  Supplementary Data 1

Genes (32): TMEM171, SYCE1L, ZNF20, TIGD4, TFAP2C, ZNF432, SYNDIG1L, TUBGCP2, ZNF710, TYR, TSR3, TNS1, ZNF565, TMTC4, ZNF396, ZNF488, UGT2B7, SPZ1, ZNF382, YPEL4, VSTM2L, WDR88, ZNF395, TMPRSS5, ZNF275, ZC3H12D, TBPL2, TADA3, ZNF699, SRD5A3, WNT5B, TEAD2
Column: 41467_2020_16199_MOESM4_ESM.xlsx-UP-Unnamed_6
Caption: group to identify transcripts differentially expressed between doxorubicin-sensitive and -resistant tumors. We used the 44**1**  Supplementary Data 1

Genes (22): FLNC, FAM177B, CFAP54, CKM, CLDN18, CRELD1, CXCR5, DOK3, COL8A1, CST1, CREB5, FAM117A, FOXR1, CCDC154, DMKN, FLRT2, CTU2, CSTA, CD22, DNASE1, DOC2A, CTSV
Column: 41467_2020_16199_MOESM4_ESM.xlsx-DOWN-Unnamed_1
Caption: group to identify transcripts differentially expressed between doxorubicin-sensitive and -resistant tumors. We used the 44**1**  Supplementary Data 1

Genes (26): S1PR4, SLC13A4, PSG4, SLC22A1, RNF225, PNPLA7, STAB2, SLC25A15, PDE7B, STAT1, QRICH2, SLC9C1, PLA2G4C, RNF207, POTEI, PSPN, SLC7A9, SLC22A13, PSME2, PADI3, PRDX1, PRICKLE4, STMN4, PALM2AKAP2, STK26, PNLDC1
Column: 41467_2020_16199_MOESM4_ESM.xlsx-DOWN-Unnamed_5
Caption: group to identify transcripts differentially expressed between doxorubicin-sensitive and -resistant tumors. We used the 44**1**  Supplementary Data 1

Genes (17): ZNF681, TCTA, ZMAT3, ZC3H12B, TMOD4, IFT70A, TRAF1, UGT2B4, UNG, TNFRSF9, ZNF519, WNT9A, SPMIP10, XAF1, LYSET, TCP10L, WDR38
Column: 41467_2020_16199_MOESM4_ESM.xlsx-DOWN-Unnamed_6
Caption: group to identify transcripts differentially expressed between doxorubicin-sensitive and -resistant tumors. We used the 44**1**  Supplementary Data 1

Paper: PMC7229173
